Paper: PMC5746084
Gene lists read by software from the paper's tables and supplementary files (Rummagene). Names were converted to human gene symbols, whatever the organism studied; row order is not kept.

Column: oncotarget-08-107500.nxml--Ortholog_of_target_gene
Caption: To examine in more detail the function of miR-4**1**  Predicted miR-410-3p targets & target downregulation scoresBAZ2BDCAF12L1ARFIP1HMGB1GRIA2CPEB4ITCHRAPGEF2ROCK2NDFIP2ZZZ3KLF6PARGDCTN6TRERF1OTX2CPEB3TBX4TMEFF2TMEM108TRPC1SP3NUMBRAB8BFGF7ST18KLHL5HIAT1CSF2NETO1
Genes (30): ARFIP1, NUMB, ST18, TRPC1, KLF6, SP3, GRIA2, CPEB3, BAZ2B, NDFIP2, DCTN6, PARG, FGF7, SLC71A1, HMGB1, DCAF12L1, ROCK2, RAB8B, TRERF1, CPEB4, ZZZ3, NETO1, TMEM108, KLHL5, TMEFF2, ITCH, OTX2, RAPGEF2, TBX4, CSF2
